Paper: PMC11866494
Source: Rummagene, which extracts columns of genes from supplementary tables. Genes are given as human symbols even where the study used another organism, and not in the table's order.

Column: mmc1.pdf-1-Unnamed_0; mmc9.pdf-20-Unnamed_0
Genes (24): EPB41L4A, CFAP221, F2, DUSP8, AKR1B10, GDF15, TYMS, STMN2, ITGBL1, LTBP2, THY1, HSD17B14, PLPP4, PDGFA, FERMT1, DTNA, COL1A1, CLIC6, HECW1, TNFRSF12A, RGS4, COL1A2, ANKRD29, SCTR

Column: mmc1.pdf-3-IL6; mmc9.pdf-22-IL6
Genes (22): FKBP5, IL10, CLEC1B, CA9, LTBP2, ACTA2, GDF15, MUC13, PTX3, HSPB6, AGR2, GDF2, SSC4D, EPO, TFF2, CXCL8, CSF3, CNDP1, FOSB, FCN2, ADGRG1, KRT19

Column: mmc5.xlsx-Sheet1-Assay; mmc6.xlsx-Sheet1-Assay
Genes (1452): CNTN4, CALCA, TNFRSF10B, CA1, STX16, EFEMP1, CDCP1, L1CAM, DSG3, MARCO, C19orf12, PLA2G10, NUDC, MPHOSPH8, SEMA4C, TNFSF11, CPA1, COMT, SKAP2, HGS, C1QA, ADGRE5, PAEP, SNAP23, CA3, PDP1, LAMP3, VPS37A, TXNRD1, MAX, ENTPD6, IGF2R, ATP5PO, CLEC4C, TNFSF14, CRHBP, FHIT, ADA, PTPRF, ATXN10, IL18RAP, FOXO1, FLRT2, AGRN, TXNDC5, TREML2, SRC, CHRDL2, CLSPN, MESD, SELE, FEN1, VTA1, AMN, MB, LGMN, SERPINE1, GALNT2, NMNAT1, AHSP, RARRES1, PIK3IP1, CHMP1A, TBCC, FXN, MAP3K5, FAM3B, ALPP, SELPLG, CD70, PRSS8, VPS53, CD93, UXS1, BAX, VSTM1, CDON, ACAN, FGFBP1, ATOX1, CALCOCO1, AOC3, EDAR, IL17A, SLC27A4, IL10RA, CDH15, AHCY, MRPL46, GLO1, ENTPD5, CD276, PPP1R9B, KLK10, THBS2, MILR1, HSPG2, LYPD1, AIF1, CD48, CBLIF, NCF2, LILRB5, ST6GAL1, SIT1, IL7, TRIAP1, PLPBP, TP53, PAPPA, STK4, COL9A1, SMPD1, APOM, PLAUR, OXT, PIK3AP1, KLK6, IL22RA1, COL18A1, IL17RA, SULT1A1, CASP10, CA9, GNE, RASSF2, ERBB2, GSAP, CXCL6, SEZ6L, GPC1, NPPB, VEGFA, MMP10, LILRA2, RIGI, MNDA, SLAMF6, PCDH17, SIGLEC6, PRELP, GP1BA, HSD11B1, TSPAN1, IFNL1, KLK4, FETUB, SAMD9L, TIMP1, TNFRSF12A, THBS4, SCARF2, ANXA5, CCL19, IDI2, PM20D1, CSF1, TNC, BANK1, SSB, PVALB, BACH1, PRSS27, LIFR, BCL2L11, WFIKKN1, DFFA, GOPC, DNER, PADI2, CRHR1, CLEC5A, MED18, OMG, MZB1, FABP1, SEPTIN9, MUC16, LAIR2, IL6, KLK13, NOS3, MPO, ERBB4, TGFBI, AGRP, FKBP4, NUDT5, NELL2, CXCL1, EIF5A, PROK1, COLEC12, CRISP2, CCL15, CD200R1, NTF3, TGM2, CNTN1, IGFBPL1, CLEC4D, FABP9, THOP1, GGA1, XG, CALB2, SMARCA2, IGSF8, DAB2, TNFSF13, HMOX1, TACSTD2, FABP4, NCAM2, IL19, ACAA1, ITGB1BP1, LAT, DDC, S100A11, ENPP2, PTPRN2, ROR1, MFAP5, LHB, GP2, CDH17, FLT4, SERPINA11, REG1A, FAS, MGMT, DBNL, DAPP1, HS3ST3B1, CD33, NOS1, SPINK4, NPTXR, EIF4G1, CES2, TBL1X, MSTN, VWA1, KLRD1, ISM1, LILRB4, MAPK9, IL16, EGFR, LRRN1, ART3, KCNIP4, CASP8, RBKS, OGN, STC1, EIF4B, TNNI3, LXN, ISLR2, CHAC2, FOLR2, NOTCH3, TBCB, AGER, CEACAM8, CBLN4, ASGR1, KLK12, PDGFC, CD38, HMOX2, ATP5IF1, CNTN2, LGALS4, ESM1, NCAM1, EPHA2, MATN3, HAVCR1, SERPINB8, FCRLB, NCLN, PDCD5, APP, IL33, FCGR3B, FASLG, LAMA4, CASP2, FCAR, RRM2B, PIGR, DIABLO, VSIG4, NCAN, CRKL, IFNG, LY9, EPHB4, APLP1, NEFL, TSLP, FABP5, HEXIM1, MFGE8, GNLY, MYO9B, ARSA, VEGFD, CNST, P4HB, NPDC1, CXCL13, DSG4, ARNT, IL13RA1, TRAF2, NTRK2, FXYD5, LBR, CXCL11, DLK1, ANPEP, SELP, ANKRD54, KRT14, FCRL5, TANK, ICAM5, CHI3L1, PSPN, CTSF, NFKBIE, CCL3, CA2, KITLG, CC2D1A, SETMAR, CHL1, CRIPTO, IL13, SEMA7A, NDUFS6, CD8A, RTN4R, WFDC12, ROBO1, WIF1, IL24, ITGA6, VASN, ADH4, GYS1, XPNPEP2, GUCA2A, CA13, ITGB6, FCRL3, HYAL1, CD28, CLEC4A, CXCL12, CXCL3, RANGAP1, KIR3DL1, HBEGF, CR2, PLXNB2, IL10RB, CTSS, NSFL1C, TRIM5, DPEP2, SUSD2, LPO, CD99, LRIG1, MANSC1, PDGFB, SCGB3A2, CST7, UMOD, MVK, KIFBP, IL20, REG3A, TIE1, BTN2A1, COPE, SPRY2, CCN3, PEBP1, EPHB6, BCAM, CLEC11A, CXCL10, RNF41, FAM3C, LTO1, FCRL2, PARK7, CCL20, CTSH, C2, EPHA1, GALNT3, B4GALT1, GGT1, CSF3, SCRN1, PAK4, STK24, CD5, EDA2R, LAYN, MTPN, ZBTB16, GFRA3, CPXM1, LACTB2, HGF, PRKRA, CDHR1, CD274, PLXNB3, SMOC1, TYRO3, KLK1, ARTN, AOC1, HDGF, CXCL14, OGFR, DAG1, NOMO1, PNLIPRP2, LILRB2, GLOD4, GAS6, CCL14, SPON1, DKKL1, OSMR, RASA1, CD55, LAT2, RWDD1, KLRB1, ASAH2, EFNA4, CRELD2, LSM1, MAGED1, VSIR, TIMD4, EZR, CNTNAP2, GFOD2, COMP, TNFRSF1A, ANGPTL3, PRKCQ, SUGT1, RBP2, DRG2, ADAMTS15, KIR2DL3, DDAH1, MSLN, PRKAR1A, DNPH1, CXADR, EPHA10, TBC1D23, CCL11, SULT2A1, ARHGAP1, IL36R, MEPE, SUSD1, CRACR2A, TNFRSF13B, TFPI2, SCGB1A1, F2R, CNPY4, GRAP2, FABP2, CD164, TFPI, DKK1, DPP6, CPVL, PRDX3, PLTP, PTPRS, IL17F, GSTP1, ITGB1, PLAU, MSR1, GLB1, STAT5B, PREB, ANXA3, RILP, ANGPTL2, DNAJB1, SIGLEC10, CTSZ, RP2, IPCEF1, APEX1, CDKN1A, SFTPA2, FOSB, CD2AP, CEP85, IL2RB, PADI4, IRAG2, FLT3, METAP2, SUMF2, CD74, ARG1, GP6, CD99L2, CCL4, PPP1R12A, RET, PECAM1, SPON2, S100A4, CST6, IL18BP, SORD, AMFR, SIGLEC5, PRSS2, PGLYRP1, CCL8, TXNDC15, CAPG, NRTN, TPSAB1, CD177, MSMB, ADAMTS13, CCT5, CST5, SPARCL1, LYAR, CCL24, CCL28, ODAM, SIGLEC7, DPEP1, CCL2, IKZF2, SIGLEC9, WNT9A, STX6, SIRT5, GKN1, ATF2, PLA2G4A, CRIM1, REG1B, DNMBP, STC2, VWF, PPCDC, TNFSF13B, KRT19, RSPO1, AFP, ANXA10, GH2, ANGPTL4, PGF, TCL1B, CDC27, FES, GPNMB, TXLNA, TNFRSF10C, FKBP5, ADA2, ADGRG1, HSPB1, TIA1, TNF, FIS1, NBL1, PCSK9, HNRNPK, RAB6A, PDGFRA, NME3, MAP4K5, LHPP, ERP44, SIRT2, CES3, RGS8, SKAP1, CXCL8, VCAN, LYPD8, FUT8, SLAMF7, ADM, DRAXIN, BSG, RELT, EPHX2, COL6A3, SPINT1, NTRK3, RRM2, AKT1S1, MOG, CNDP1, DKK3, ADCYAP1R1, HK2, FABP6, WFDC2, MEGF10, BIN2, PPIB, CLEC6A, BAIAP2, HMBS, MMP12, DBI, HPGDS, CREG1, ACP6, DTX3, LPL, QPCT, IQGAP2, MMP3, CCL23, IL12RB1, SPOCK1, TNR, TRIM21, KLB, TFF1, MDGA1, CD160, ARHGEF12, SERPINB5, BID, SPP1, PSME2, PSRC1, SH2B3, IGSF3, JCHAIN, YTHDF3, SOST, MAP2K6, SLC39A14, VAMP5, ACY1, TPPP3, LRP11, AXIN1, WARS1, MIF, CXCL17, VTCN1, MGLL, ADAMTS16, SCLY, OPTC, APRT, ABHD14B, LGALS8, NUCB2, IGFBP1, CRX, LTBP3, RNASET2, RGMB, ICOSLG, KLK14, INPP1, LCN2, PLA2G1B, ENPP7, ARID4B, FCRL1, CCL21, ADGRB3, PRTFDC1, ILKAP, AMBP, TEK, LPCAT2, IL17RB, MPIG6B, PODXL, BLMH, PEAR1, DLL1, UBAC1, TDRKH, LDLR, AMIGO2, METAP1D, TPP1, BLVRB, GDF2, GPC5, C1QTNF1, PTPN1, SOD2, DARS1, CCL17, SCARB1, STX8, CCL7, LGALS9, BTC, THPO, SEZ6L2, PTX3, TGFB1, PILRA, PTPRM, DSG2, AMY2A, POLR2F, TNFRSF10A, IGFBP2, ABL1, KEL, CHEK2, PODXL2, ATG4A, PPME1, IRAK4, DECR1, CCN4, CDH2, GMPR, IKBKG, BST1, NFATC3, TFRC, GBP2, ADGRG2, TFF2, SMAD1, CD207, GOLM2, MLN, CCL25, APOH, SORT1, AGR3, KIRREL2, MAPT, IL1R2, PFDN2, PTS, CLPP, PXN, GBP4, CLUL1, CD58, GDF15, ARSB, PTEN, FCER2, GSTA1, SLC39A5, LAG3, BAG3, NECTIN4, CD6, TNFRSF8, LEP, ACTA2, RETN, MPI, DCN, PHOSPHO1, HNMT, WASF1, LAMP2, TPMT, SLC16A1, SCARB2, DUSP3, HAGH, KLK11, EGLN1, REG4, XCL1, CLIP2, NID2, BMP4, EREG, WWP2, GALNT7, MAD1L1, SPINK6, GCNT1, CPM, PDCD6, LEPR, EFNA1, IL6ST, DSC2, HARS1, AGXT, PON3, TMPRSS15, DPT, CD84, CHRDL1, CLEC7A, CD22, MIA, SIRPA, TNFAIP8, CD1C, ZBTB17, CD200, ANG, CHIT1, GALNT10, MMP1, IL5, CA11, ITIH3, PRL, BAMBI, SIAE, LGALS1, SLAMF8, DPP10, CLEC4G, STAMBP, SORCS2, CHGB, ANGPT1, MATN2, CD300C, NUDT2, IL2RA, PAMR1, IL20RA, CERT1, CASP1, ANGPT2, IL2, TNFRSF21, CDH6, SLITRK2, IL15RA, CD34, HYOU1, DCBLD2, ENO1, TNFRSF1B, TPT1, GFRA1, PSG1, CPPED1, IL5RA, LILRB1, ENG, PPY, CA14, AMY2B, CCL13, INPPL1, IL7R, BPIFB1, CEP43, HAVCR2, NECTIN2, PI3, LY6D, IL4R, CRIP2, LTBP2, BTN3A2, ICAM4, OSCAR, LILRA5, NRP2, CDSN, ATP6V1D, CCL26, FMNL1, KIT, PDCD1LG2, SDC4, SCARF1, LY75, ANGPTL7, BIRC2, TREM2, PRDX1, CD63, SNX9, NAMPT, TIGAR, PTK7, PSIP1, BCAN, MME, OBP2B, VNN2, JAM2, ITGB7, ENTPD2, PRKAB1, GPKOW, FST, ACP5, THY1, NPTX1, GRN, STK11, IL32, DDR1, PTPN6, CAMKK1, SSC4D, CEACAM5, REN, PQBP1, HS6ST1, FURIN, NT5C3A, PLXNA4, IL1RAP, GZMH, WFIKKN2, NTF4, CCS, PSMG3, NDRG1, CLEC14A, RUVBL1, CA4, ITGAM, IFNGR2, TBC1D5, TNFSF12, PFKFB2, TFF3, CTSL, CDH5, LBP, CLEC1B, CRLF1, S100A12, OSM, MSRA, ADAM8, CARHSP1, FGF5, KDR, CSF2RA, FGF21, LRPAP1, CANT1, ECE1, CRH, SFTPD, CTSO, S100A16, GUSB, SF3B4, CLPS, VSTM2L, CALB1, SERPINA9, FOLR1, ITGB2, ICAM1, ST3GAL1, CCL27, AKR1C4, CD109, SERPINB6, TNFRSF13C, HCLS1, PAG1, ANXA11, MERTK, KRT18, LAP3, GDNF, SDC1, GHRHR, FYB1, SFTPA1, ICAM3, RABGAP1L, GCG, METAP1, ICA1, EGF, ENAH, S100P, IL3RA, NCS1, FMR1, ALCAM, CDH1, RCOR1, CD244, AKT3, CES1, CTSB, SRP14, ANGPTL1, MMP8, CD163, CD59, CD4, NGF, CCN5, SEMA3F, ARHGAP25, RTBDN, MDK, TNFSF10, GPR37, ERBIN, IMPA1, PRTG, ACE2, JUN, PRCP, GZMA, IL1RN, PTH1R, DPY30, CA5A, IL33R, AMBN, C4BPB, CCL16, SCG3, LYPD3, NELL1, TBC1D17, GFRA2, MMP7, AIFM1, DOK2, PSMA1, PPP1R2, CD83, CDKN2D, PRDX5, CLEC1A, ITGB5, AZU1, STIP1, AARSD1, LY96, CCN1, TLR3, CCL18, LSP1, TMPRSS5, USO1, VEGFC, IL17D, FGF2, CXCL16, MAEA, STXBP3, FGFR2, NID1, CRTAC1, TIMP3, FLI1, MMP13, B4GAT1, CEACAM3, F9, SIRPB1, MANF, FOXO3, CDNF, CNPY2, SPARC, CFC1, IL18, IGFBP4, VMO1, PLA2G7, IL6R, PMVK, CTRB1, OMD, ITM2A, SSC5D, FCN2, THBD, SIGLEC15, NBN, NXPH1, XRCC4, PLA2G15, CXCL9, PNPT1, FGR, FUCA1, TNFRSF11A, ITGB1BP2, BMP6, ULBP2, HLA-DRA, MAVS, TST, CRTAM, PDGFRB, RGMA, PROC, VIM, CLMP, ADAM22, TINAGL1, ANXA4, CD27, RAB37, IL34, PPP3R1, TCL1A, TJAP1, MCFD2, SCARA5, ADAMTS8, CEP164, ATP6AP2, RBP5, IL10, SLIT2, LIF, TACC3, QDPR, SCGN, DPP4, ROBO2, IL17C, IL1B, ATP6V1F, CETN2, CTSC, F7, MITD1, DNAJA2, RABEPK, SNAP29, NPTN, DCTN2, TGFA, VWC2, LGALS3, CPB1, ACTN4, PRTN3, FADD, GRK5, MFAP3, PLIN3, CASP3, BAG6, SMAD5, STX4, SLAMF1, IL18R1, MCAM, TARBP2, SCAMP3, AK1, PLXDC1, CLSTN1, RHOC, TAFA5, PLA2G2A, OLR1, CEP20, CLEC10A, SNCG, C2CD2L, IL1A, CRADD, ADGRE2, FLT3LG, ENPP5, PVR, DCTN6, SIGLEC1, CD46, CD300E, USP8, IDS, IRAK1, ITGAV, DNAJB8, CTSV, SHMT1, SMOC2, YES1, SPINK5, HPCAL1, PBLD, LRP1, APBB1IP, DCTN1, CTSD, EPCAM, LAIR1, LYN, ACVRL1, EDIL3, ITGA11, RARRES2, CELA3A, PARP1, TNFRSF9, COX5B, CPE, VCAM1, PKLR, RAD23B, LRRC25, BST2, IGFBP3, KYNU, MZT1, GGH, BCR, CGA, NUB1, TP53INP1, PLAT, SH2D1A, MMP9, SEMA4D, GZMB, F3, SPINT2, MET, NPPC, SFRP1, GFAP, CSTB, CD40, HEBP1, BRK1, KRT5, CLSTN2, NRCAM, CXCL5, CCDC80, FCRL6, CD14, CA6, CIAPIN1, CST3, FGF19, CNTN5, CCL5, ERBB3, CRNN, CPA2, HSP90B1, RNASE3, GRPEL1, PTGDS, CLTA, PCDH1, CEACAM1, IL11, EPS8L2, IVD, CD79B, COL4A1, CEACAM21, IDUA, ICAM2, SERPINB9, DKK4, BGN, NAAA, DCTPP1, PON2, TCN2, FKBP7, FBP1, CORO1A, SERPINB1, HSPA1A, SCG2, PLIN1, NADK, TNFRSF11B, IGFBP6, ALDH1A1, MEGF9, PSME1, HTRA2, SPINK1, FUS, IL12B, TGFBR2, PDLIM7, NPY, CEBPB, ADAM15, CD69, CGREF1, PPM1A, FCGR2B, ELOA, WASF3, ACOX1, CCL22, SLITRK6, WAS, MASP1, ESAM, GHRL, FKBP1B, NFASC, TNFRSF6B, ITGA5, ENO2, KLK8, NCR1, TNFRSF14, GH1, ADAM23, MEP1B, VASH1, PAM, AKR1B1, IFNGR1, CNTN3, FRZB, CLC, PRDX6, BOC, EGFL7, EIF4EBP1, IL1R1, DPP7, LEFTY2, AXL, NCK2, CDH3, VAT1, INHBC, TGFBR3, COL1A1, HLA-E, DGKZ, SRPK2, CDHR2, SESTD1, CD302, EPO, NRP1, LTBR, CD209, DCXR, KYAT1, TYMP, GSTA3, RAB6B, SERPINA12, TNFRSF4, IL4, TNFRSF19, FGF23, CTF1, SCP2, PSMD9, TIMP4, ALDH3A1, CTRC, FLT1, NFATC1, FAP, PDGFA, TSHB, TMSB10, F11R, HBQ1, AGR2, IL15, PTN, CDC37, GLT8D2, IGF1R, CDHR5, CKAP4, LTA4H, NOTCH1, TNXB, GPA33, CCN2, AREG, FCGR2A, IGFBP7, SOD1, EBAG9, LTA, HAO1, GFER, FSTL3, IFNLR1, HSPB6, CA12, GLRX, DUOX2, MYOC, PILRB, NT5E, MUC13, PDCD1, CD40LG, CD300LG, RSPO3, NINJ1, GGT5, GAL, ING1, SMPDL3A, KAZALD1, CD300LF, CX3CL1, FOLR3

Column: mmc7.xlsx-Sheet_1-pro; mmc7.xlsx-Sheet_1-gene
Genes (132): HYAL1, ENPP2, PVR, IL3RA, TCL1A, FGF23, CTSZ, FLRT2, CES3, DPP4, DDR1, ACE2, FCRL5, ANXA5, CA14, WFDC2, PDGFRA, PROC, HMOX2, B4GAT1, JUN, FCAR, SEZ6L2, SIGLEC10, CCN1, ENTPD5, AREG, FETUB, MZB1, VWF, ACP5, EGLN1, MUC13, PLAUR, KRT19, FGF21, ERBB3, ADM, SLIT2, CA12, FRZB, EZR, KEL, ADGRG1, LGALS4, SEMA7A, ROBO1, MARCO, CLEC1B, ZBTB16, GDNF, ISM1, COL4A1, CSF3, BAMBI, PTX3, HSPB6, CXCL8, IL10, ACTA2, VCAN, GDF15, NAMPT, CPE, F7, INPP1, IGFBP3, SLAMF8, INHBC, FOSB, CNDP1, IFNGR1, ACP6, ADAMTS13, MME, PAG1, IL6, KRT18, KDR, TNFRSF21, MEP1B, PLAU, SPINT1, GDF2, NFASC, NID2, HGF, LTBP2, SERPINB8, LY9, IL2RA, IGFBP1, CRHBP, FCN2, SERPINB9, VTCN1, FKBP5, CDH6, THBS2, IGSF3, CD109, IL15RA, RARRES2, IL4R, CSF2RA, DPP10, IL33R, SSC4D, TGFA, ESM1, CRIM1, DSG4, PAMR1, SLAMF6, JCHAIN, EDA2R, IL13RA1, CA9, TNF, S100P, STC1, PAPPA, ROBO2, CHI3L1, FLT1, TNFSF10, CDHR5, SPON1, PRTG, CCN4, ICAM1, CLSTN2

Column: mmc8.xlsx-Sheet_1-Cohort
Genes (25): ADGRG1, LTBP2, FLT1, SEMA7A, KRT19, CA9, DSG4, IGFBP3, NFASC, GDF2, INPP1, TGFA, FRZB, LGALS4, GDF15, MZB1, CRIM1, VWF, ANXA5, SLAMF8, IL4R, FCN2, HSPB6, HGF, SERPINB8
